Gene lists read by software from the paper's tables and supplementary files (Rummagene). Names were converted to human gene symbols, whatever the organism studied; row order is not kept.

Genes (14): ARG1, CD27, CD276, CD40, CD44, CD80, ICOS, IDO1, IL7R, LAG3, PDCD1LG2, STING1, TNFRSF18, VSIR
Column: fimmu-14-1135489.nxml--IO_Drug_Target_Immune_Activation_Status
Caption: checkpoints, immune cell lineage, activation states, general tissue structure in a single step ( **Table 3**)  Akoya Biosciences PhenoCycler-Fusion custom Immuno-oncology panelPD1PDL1ICOSTIM3LAG3IDO1CD40HLA-EIFNGVISTACD15CD21Pax5Granzyme BCD38CD39TIGIT

Genes (9): CD14, CD19, CD4, CD44, CD68, CD8A, HLA-A, NCAM1, PTPRC
Column: fimmu-14-1135489.nxml--Immune_Cell

Genes (14): CD274, CD38, CD40, CR2, ENTPD1, FUT4, HAVCR2, HLA-E, ICOS, IDO1, IFNG, LAG3, TIGIT, VSIR
Column: fimmu-14-1135489.nxml--Activity

Genes (38): ARG1, BAD, BCL2, BCL2L11, BCL6, CD14, CD163, CD27, CD274, CD276, CD34, CD4, CD40, CD44, CD68, CD8A, CEACAM8, CTLA4, ESR1, FOXP3, GZMA, GZMB, HAVCR2, ICOS, IDO1, IL7R, INPP4B, MET, NCAM1, PDCD1LG2, PLCG1, PTEN, PTPRC, S100B, SMN1, STING1, TNFRSF18, VSIR
Column: Table_1.xlsx-RvNR_TME-Genes; Table_1.xlsx-RvNR_tumour-Genes; Table_1.xlsx-CRvsPR_tme-Genes; Table_1.xlsx-CRvsPR_tumour-Genes; Table_1.xlsx-CRvsProgression_tme-Genes; and 11 more
Caption: patient cohort into groups above and below the median threshold ( Figure 8 and **Supplementary Table 2**)  Click here for additional data file

Paper: PMC10154785
